Paper: PMC9288220
Gene lists read by software from the paper's tables and supplementary files (Rummagene). Names were converted to human gene symbols, whatever the organism studied; row order is not kept.

Column: ijgm-15-6145.nxml--Gene_Name
Caption: Cox regression analysis was applied. Univariate Cox regression analysis showed that 12 DEGs (NLRP1, NLRP**3**)  The Coefficients of Included Genes Obtained from Multivariate Cox Regression AnalysisNLRP6IL18GSDMAGSDMCAIM2
Genes (32): NLRC4, CASP5, GSDMA, TNF, GPX4, IL18, GSDMC, SCAF11, CASP9, PLCG1, NLRP6, PJVK, ELANE, CASP4, GSDME, NLRP7, IL1B, AIM2, GSDMD, PYCARD, NLRP1, TIRAP, NLRP3, PRKACA, CASP8, CASP1, CASP3, IL6, NOD1, NLRP2, GSDMB, CASP6

Column: ijgm-15-6145.nxml--Gene
Genes (5): GSDMA, GSDMC, AIM2, IL18, NLRP6
